Source: Rummagene, which extracts columns of genes from supplementary tables. Genes are given as human symbols even where the study used another organism, and not in the table's order.

Genes (2337): AASDHPPT, AASS, AATF, ABCA5, ABCA7, ABCB4, ABCB8, ABCC10, ABCC2, ABCC5, ABCD4, ABCE1, ABHD14B, ABHD3, ABLIM1, ABR, ABRAXAS1, ACACB, ACAD10, ACAD8, ACAD9, ACADVL, ACBD4, ACBD6, ACCS, ACIN1, ACLY, ACO2, ACOT2, ACP1, ACP6, ACSF2, ACSF3, ACTB, ACTG1, ACTN4, ACTR2, ACTR3, ACTR3C, ACVR1, ADAM20, ADAM28, ADAMTS13, ADAMTS6, ADARB1, ADHFE1, ADISSP, ADM5, ADNP, AEN, AFG2A, AFG2B, AGAP4, AGAP6, AGBL2, AGER, AGPAT3, AHCYL2, AHNAK, AIDA, AK9, AKAP10, AKAP8L, AKAP9, AKR7A2, ALDH2, ALDOA, ALG13, ALKBH5, ALOX5AP, ALPK1, ALYREF, AMBRA1, AMD1, AMOT, ANAPC16, ANAPC2, ANAPC4, ANAPC5, ANKFY1, ANKLE2, ANKMY1, ANKRD10, ANKRD11, ANKRD13D, ANKRD26, ANKRD27, ANKRD36, ANKRD36B, ANKRD36C, ANKRD40, ANKRD44, ANKRD52, ANKS3, ANKZF1, ANP32B, ANP32E, AOPEP, AP1G2, AP2A2, AP2M1, AP3S1, AP4B1, APBA3, APBB3, APEX1, APH1A, API5, APIP, APOBEC3C, APOL3, APPL1, APPL2, APRT, ARCN1, ARF1, ARF3, ARF4, ARF6, ARGLU1, ARHGAP12, ARHGAP25, ARHGAP27, ARHGAP33, ARHGDIA, ARHGDIB, ARHGEF1, ARHGEF12, ARHGEF18, ARHGEF3, ARHGEF7, ARID1B, ARL10, ARL17A, ARL17B, ARL2BP, ARL4A, ARL4C, ARL4D, ARL6IP1, ARL6IP5, ARLN, ARMH2, ARMH3, ARPC2, ARPC3, ARPC4, ARPC5, ARPP19, ARRDC1, ARRDC3, ARRDC5, ARSA, ASB7, ASF1A, ASH1L, ASL, ASNS, ATAD2B, ATAT1, ATG16L1, ATG16L2, ATG2B, ATG4B, ATG7, ATL3, ATM, ATMIN, ATP13A1, ATP1A1, ATP2B4, ATP2C1, ATP5F1A, ATP5F1B, ATP5F1D, ATP5F1E, ATP5MC2, ATP5MG, ATP5MJ, ATP5PB, ATP5PD, ATP5PO, ATP6AP2, ATP6V0A2, ATP6V0D1, ATP6V0E1, ATP6V1F, ATP6V1G1, ATR, ATXN2, ATXN7L2, ATXN7L3B, AUH, AUP1, AVIL, AZIN1, B2M, B4GALT1, BAZ2B, BBS1, BCAP31, BCAS2, BCAS3, BCL2A1, BCL2L11, BCL2L13, BCL2L2, BCL6, BCL7C, BDP1, BECN1, BLNK, BLOC1S2, BLOC1S3, BLOC1S6, BLTP1, BMP2K, BMPR2, BNIP2, BORCS6, BORCS8, BRD9, BRK1, BSG, BTAF1, BTBD2, BTF3, BTF3L4, BTG1, BTG2, BTN2A1, BTN2A2, BTN3A1, BTN3A2, BTN3A3, BZW1, BZW2, C11orf58, C12orf42, C17orf67, C19orf53, C1QBP, C1QTNF6, C20orf204, C21orf58, C21orf91, C2CD5, C2orf69, C2orf92, C5orf63, C6orf163, C6orf62, C9orf78, CA13, CA3, CALCOCO1, CALHM6, CALM1, CALM2, CALM3, CALR, CAMK2G, CAMKMT, CAMLG, CANX, CAP1, CAPN1, CAPN10, CAPN12, CAPN14, CAPN3, CAPN7, CAPNS1, CAPRIN2, CAPZA1, CAPZB, CARD8, CARF, CARMIL2, CARS1, CARS2, CATSPER2, CBFB, CBLL1, CBLN3, CBR4, CBX3, CBX6, CCAR1, CCDC12, CCDC14, CCDC154, CCDC159, CCDC17, CCDC18, CCDC194, CCDC25, CCDC30, CCDC57, CCDC66, CCDC7, CCDC71, CCDC86, CCDC88B, CCDC93, CCDC97, CCHCR1, CCNB1IP1, CCNI, CCNL2, CCSER1, CCT5, CCT7, CCT8, CD1C, CD22, CD24, CD46, CD48, CD52, CD74, CD79A, CDC16, CDC26, CDC42, CDC50A, CDK10, CDK17, CDK2AP2, CDK5RAP2, CDK5RAP3, CDKN1A, CDKN1B, CDKN2D, CDV3, CEBPZ, CELF1, CELSR1, CENATAC, CENPB, CENPC, CENPT, CEP128, CEP170, CEP20, CEP290, CEP295, CEP43, CEP78, CEP85L, CEP95, CERS4, CFAP410, CFAP44, CFAP70, CFAP97, CFL1, CFLAR, CHCHD10, CHCHD2, CHD3, CHFR, CHKB, CHLSN, CHMP1B, CHMP2A, CHMP2B, CHMP4B, CHP1, CHRAC1, CHSY1, CHTF18, CHTF8, CIAO2A, CIB1, CIITA, CINP, CISD2, CITED2, CKAP4, CKS1B, CKS2, CLASP1, CLASRP, CLCC1, CLCN6, CLCN7, CLDN15, CLEC2D, CLHC1, CLIC1, CLK3, CLK4, CLNS1A, CLSTN1, CLTB, CMTM6, CMTR1, CMTR2, CNBP, CNN2, CNN3, CNP, CNTRL, COA1, COA6, COG1, COG5, COIL, COL19A1, COLGALT1, COMMD10, COMMD2, COMMD6, COMMD8, COP1, COPZ1, CORO1A, COTL1, COX4I1, COX6B1, COX6C, COX7A2L, COX7C, COX8A, CPAP, CPEB3, CPLANE1, CPNE3, CPSF1, CPT1B, CR1, CRACR2A, CRAMP1, CREBL2, CREBZF, CREM, CRIP3, CRKL, CRMP1, CROCC, CRTAP, CRYGS, CRYZL1, CSAD, CSDE1, CSNK1A1, CSNK2A3, CSTF2T, CTC1, CTCF, CTDNEP1, CTDSP1, CTNNBL1, CTNND1, CTR9, CTSS, CTSZ, CUBN, CUL7, CUL9, CUZD1, CWC15, CXCL16, CXCR4, CXXC5, CYB5R3, CYB5R5, CYCS, CYREN, D2HGDH, DAP, DAZAP2, DCAF6, DCAF8, DCAKD, DCHS1, DCTD, DDB1, DDHD1, DDHD2, DDOST, DDX17, DDX18, DDX21, DDX31, DDX39B, DEDD2, DEK, DELE1, DENND2D, DENND3, DENND5B, DERL3, DGKA, DGKD, DGLUCY, DHRSX, DHTKD1, DHX34, DHX9, DIAPH1, DICER1, DIDO1, DIP2A, DIP2C, DIS3L2, DLG2, DMAC2, DMPK, DMTF1, DNAAF9, DNAH1, DNAJC11, DNAJC14, DNAJC8, DNAJC9, DNASE1, DNHD1, DNM3, DNTTIP2, DOCK8, DOCK9, DOK2, DOLK, DOP1A, DPAGT1, DPEP2, DPEP3, DPH1, DPYD, DRAM1, DRAM2, DROSHA, DTNB, DTX2, DTX4, DUSP12, DUSP23, DYNC1LI2, DYNLL1, DYNLL2, E2F3, E2F6, EAPP, EBLN2, EBNA1BP2, ECPAS, EDEM3, EDF1, EEF1A1, EEF1A2, EEF1B2, EEF1D, EEF2, EFCAB11, EFCAB14, EFEMP2, EFHD2, EGLN2, EGR3, EHD4, EHMT1, EID1, EID2, EIF2AK1, EIF2S1, EIF2S3B, EIF3A, EIF3B, EIF3D, EIF3E, EIF3F, EIF3H, EIF3I, EIF3J, EIF3K, EIF3L, EIF3M, EIF4A3, EIF4B, EIF4EBP2, EIF4G2, EIF4G3, EIF4H, EIF5A, ELF1, ELMO2, ELMOD3, ELOA, EMC4, EMC6, EME2, EML2, EML4, EMP3, ENGASE, ENO1, ENTPD4, ENTPD5, EPHB6, EPRS1, EPS15L1, ERAL1, ERC1, ERCC3, ERGIC3, ERH, ERICH1, ERO1B, ERP29, ERVK3-1, ETF1, ETFA, ETS1, ETS2, ETV3, EVI2B, EVL, EXD3, EXOC1, EXOC4, EXOC5, EXOC8, EXOSC6, EYA3, EZH1, EZH2, EZR, F8A3, FADS3, FAM107B, FAM111A, FAM120B, FAM135A, FAM149B1, FAM156A, FAM156B, FAM168B, FAM174C, FAM193B, FAM20B, FAM228B, FAM234B, FAM32A, FAM91A1, FANCA, FANCD2, FANCF, FAR1, FASTK, FAU, FBL, FBXO4, FBXO44, FBXO46, FBXW8, FCGBP, FCHSD2, FCRL1, FCRL2, FCRL5, FCRLA, FEM1B, FER, FEZ2, FGD2, FGD3, FGFR1OP2, FGGY, FHIP2B, FHIT, FIRRM, FKBP15, FKBP8, FLCN, FLNA, FLOT2, FNBP4, FNDC3A, FOCAD, FOXJ2, FOXN3, FRAT1, FRG1, FRYL, FTH1, FTL, FUNDC1, FUNDC2, FUS, FYRD1, FYTTD1, FZR1, G6PD, GAB3, GABARAP, GABARAPL2, GABBR1, GABRR2, GADD45GIP1, GAK, GALNS, GALT, GANC, GAPDH, GATAD2A, GBGT1, GBP1, GBP2, GBP4, GBP5, GCC1, GCNA, GDI2, GDPD3, GGA1, GGA2, GGA3, GGPS1, GGT1, GHITM, GID8, GIGYF1, GLE1, GLG1, GLIPR2, GLO1, GLTP, GLUD1, GMDS, GNA13, GNAI2, GNAS, GNB1, GNB2, GNG2, GNG5, GNL3L, GNPAT, GOLGA1, GOLGA6L10, GOLGA6L4, GOLGA6L9, GOLGA7, GOLGA8A, GOLGA8B, GOLGA8N, GOLGA8R, GOLM2, GOLPH3, GON4L, GOT2, GPC4, GPI, GPLD1, GPR107, GPR132, GPR155, GPR160, GPR18, GPR183, GPR52, GPR65, GPR75, GPRIN1, GPX4, GRB2, GRID2IP, GRIPAP1, GSAP, GSDMB, GSK3A, GSPT1, GSPT2, GSR, GTF2F1, GTF2I, GTF2IRD2, GTF2IRD2B, GTF3C2, GTF3C4, GTF3C6, GTPBP2, GUCY1A1, H1-10, H1-2, H1-3, H1-4, H1-5, H2AC13, H2AC14, H2AC15, H2AC16, H2AC17, H2AC20, H2AC21, H2AC8, H2BC10, H2BC11, H2BC12, H2BC12L, H2BC14, H2BC15, H2BC17, H2BC18, H2BC21, H2BC26, H2BC4, H2BC5, H2BC6, H2BC7, H2BC9, H3-3A, H3-3B, H3C1, H3C10, H3C11, H4C1, H4C11, H4C12, H4C3, H4C5, H4C6, HACD2, HACE1, HADHA, HAL, HAPLN3, HAUS2, HCCS, HCFC1, HCLS1, HCN3, HDAC6, HDAC7, HDAC8, HECA, HECTD4, HEMK1, HERC1, HERC2, HERC3, HERC4, HERPUD2, HEXA, HEXD, HEXIM1, HHEX, HHIPL2, HIBCH, HIGD2A, HINT1, HIP1R, HIPK3, HIRIP3, HK1, HLA-DMB, HLA-DOA, HLA-DPA1, HLA-DRA, HLA-E, HLA-F, HMBOX1, HMCES, HMGA1, HMGB1, HMGB2, HMGN2, HMGN3, HMGN4, HNRNPA0, HNRNPA1, HNRNPA1L2, HNRNPA1L3, HNRNPAB, HNRNPF, HNRNPH1, HNRNPH2, HNRNPK, HNRNPM, HNRNPUL1, HOMER1, HOOK2, HPRT1, HPS4, HSH2D, HSP90AB1, HSP90B1, HSPA5, HSPA9, HTATSF1, HTRA4, IAH1, IARS2, ICAM3, IDH3A, IER2, IER5, IFFO1, IFI27L2, IFNLR1, IFT172, IFT46, IGIP, IK, IKBKB, IKBKE, IL10RA, IL11RA, IL12RB1, IL15, IL18BP, IL7R, ILRUN, IMMP2L, IMP3, ING1, INPP5B, INPP5D, INPP5E, INPP5F, INSR, INTS1, INTS3, INTS6L, INVS, IPO5, IPO9, IQGAP1, IRAG2, IRF2BP2, IRF3, ISG20L2, ITFG1, ITFG2, ITGA10, ITGB1BP1, ITGB1BP2, ITM2C, ITPR1, ITPR3, IWS1, IZUMO4, JAK3, JMJD7, JMJD7-PLA2G4B, JOSD1, JTB, KANSL1, KANSL1L, KANTR, KARS1, KAT2B, KAT6A, KATNIP, KBTBD8, KCNIP2, KCTD11, KCTD13, KCTD2, KCTD7, KDELR1, KDM2A, KDM3A, KDM4C, KHDC4, KHDRBS1, KHDRBS2, KIAA0040, KIAA0319L, KIAA0753, KIAA1143, KIAA2013, KIF20B, KIF2A, KIFC2, KLC1, KLC2, KLF13, KLF2, KLF3, KLF9, KLHDC4, KLHDC7B, KLHL15, KLHL17, KLHL2, KLHL5, KMT5C, KRABD5, KRIT1, KRT10, KRTCAP3, KSR1, L3HYPDH, L3MBTL1, L3MBTL3, L3MBTL4, LAMTOR1, LAMTOR2, LAMTOR5, LAPTM4A, LAPTM5, LBH, LBHD1, LBR, LCMT2, LCP1, LDAF1, LDHA, LDHB, LENG1, LENG8, LILRB1, LIMD1, LIMK2, LITAF, LIX1L, LMAN2, LMBR1, LMBR1L, LMF1, LOC102724334, LOC400499, LPCAT4, LPGAT1, LPIN1, LPIN2, LRCH3, LRCH4, LRR1, LRRC28, LRRC37A, LRRC37A2, LRRC37A3, LRRC37B, LRRC59, LRRC8A, LRSAM1, LRWD1, LSM12, LSM14A, LSM2, LSM3, LSM5, LSM6, LSP1, LTAP1, LTO1, LUC7L, LUC7L3, LY6E, LY6G5B, LYN, LYST, LZIC, LZTR1, M6PR, MACROH2A1, MAEA, MAGED1, MAGEF1, MAGT1, MAMDC4, MAN2A2, MAN2C1, MAP1LC3B, MAP1LC3B2, MAP2K3, MAP3K10, MAP3K4, MAP4, MAP4K2, MAP4K5, MAPK1IP1L, MAPK7, MAPK8IP3, MAPKAPK5, MAPRE1, MAPRE2, MARF1, MARK3, MARS1, MAT2B, MAU2, MBD1, MBTD1, MBTPS1, MC1R, MCM2, MDFIC, MDH1, MDH2, MDM4, MEA1, MECP2, MED1, MED10, MED23, MED24, MED4, MED8, MEGF6, MEGF8, MEPCE, METAP1D, METTL17, METTL18, METTL22, METTL3, METTL5, MFN1, MFN2, MFSD12, MGAT2, MIA2, MIB2, MICAL1, MICAL3, MIGA2, MKNK1, MKNK2, MKRN2, MKRN3, MLF2, MLLT3, MLX, MLXIP, MLYCD, MMADHC, MMGT1, MMS19, MNDA, MOAP1, MOB1A, MOB3C, MON2, MORN1, MPEG1, MPHOSPH9, MPLKIP, MPV17, MRFAP1, MRFAP1L1, MRI1, MRNIP, MROH1, MRPL11, MRPL16, MRPL18, MRPL21, MRPL30, MRPL41, MRPL50, MRPL58, MRPS15, MRPS16, MRPS18B, MRPS25, MRPS7, MRTO4, MS4A14, MSANTD2, MSH5, MSL2, MSN, MSS51, MSTO1, MTERF4, MTF1, MTG1, MTHFD2L, MTOR, MTPN, MTRF1, MUC20, MUL1, MUS81, MVB12A, MYADM, MYC, MYCBP, MYD88, MYG1, MYH3, MYH9, MYL12A, MYL12B, MYL6, MYO15B, MYO19, MYO1B, MYOM1, MZF1, MZT2B, N4BP2, N4BP2L2, NAA16, NAA25, NAA50, NAB2, NACA, NACC1, NADSYN1, NAGK, NAIP, NAP1L1, NAP1L4, NAPEPLD, NAV2, NBEA, NBEAL2, NBPF10, NBPF11, NBPF12, NBPF14, NBPF15, NBPF19, NBPF20, NBPF26, NBPF9, NBR1, NCBP2AS2, NCK2, NCOA4, NDST2, NDUFA2, NDUFA5, NDUFAF4, NDUFAF6, NDUFAF7, NDUFB10, NDUFB7, NDUFS5, NEK10, NEMF, NENF, NET1, NEURL4, NFAT5, NFATC2IP, NFKB2, NFU1, NGRN, NHLRC3, NHP2, NIBAN3, NIPAL4, NISCH, NKAPD1, NKTR, NLRC5, NLRP1, NOB1, NOD1, NOLC1, NONO, NOP53, NOTCH2NLA, NPEPPS, NPHP1, NPHP3, NPIPA1, NPIPA2, NPIPA3, NPIPA5, NPIPA6, NPIPA7, NPIPA8, NPIPA9, NPIPB11, NPIPB12, NPIPB13, NPIPB2, NPIPB4, NPIPB5, NPIPB6, NPIPB8, NPIPB9, NPM1, NR2C1, NRAS, NSA2, NSD2, NSMCE2, NSMCE3, NT5C2, NUAK2, NUCB1, NUCKS1, NUCLEOLIN, NUDC, NUDT21, NUDT4, NUDT4B, NUP50, NUP85, NUP88, NVL, NXF1, NXT2, OAZ1, OBSCN, OCIAD1, ODC1, ODF2L, OFD1, OGA, OGT, OLA1, ORAI1, OSBPL11, OSBPL8, OST4, OSTF1, OTUD1, P2RX1, P2RX5, P2RY10, P4HB, P4HTM, PABPC1, PABPC1L, PABPC3, PAICS, PAIP2, PAK1IP1, PAK2, PAK4, PAM, PAM16, PAN2, PARK7, PARP11, PARP12, PARP14, PARP15, PARP6, PARP8, PARVG, PASK, PATL2, PATZ1, PAWR, PAXBP1, PCBP1, PCED1A, PCGF3, PCNX1, PDAP1, PDCD2L, PDCL3, PDE12, PDE7A, PDIA3, PDIA6, PDLIM1, PDP1, PDXDC1, PEAK1, PEBP1, PEF1, PEPD, PEX1, PEX19, PFDN2, PFDN5, PFN1, PGAM1, PGD, PGGHG, PGK1, PHB1, PHB2, PHF20L1, PHF21A, PHF5A, PHF6, PHIP, PHKA1, PHKA2, PHKB, PHYKPL, PI4K2A, PI4KA, PIGC, PIGG, PIGK, PIK3C2B, PIKFYVE, PIP4K2A, PITHD1, PITPNA, PKD1, PKIA, PKIG, PKM, PKN2, PKP4, PLA2G6, PLAC8, PLAGL1, PLCB2, PLCH2, PLD2, PLEKHA4, PLEKHB2, PLEKHF2, PLPP5, PLXNA3, PM20D1, PMM2, PNISR, PNKP, PNN, PNO1, PNOC, PNPLA7, PNRC1, PNRC2, POC1B, POFUT2, POGK, POLE3, POLG2, POLM, POLR2A, POLR2M, POLR3E, POLR3GL, POMT1, POMT2, POP4, POTEE, POTEJ, POU5F2, PPARA, PPCS, PPFIA1, PPFIBP2, PPIA, PPIB, PPIP5K1, PPP1CB, PPP1R12B, PPP1R18, PPP1R21, PPP1R3E, PPP1R8, PPP1R9B, PPP3CC, PPP3R1, PPP4C, PPP6C, PPP6R2, PPT1, PPWD1, PRDM11, PRDM15, PRDM8, PRDX2, PRDX5, PRELID1, PRELID3B, PRKAB2, PRKAR1A, PRKCSH, PRKCZ, PRMT5, PRMT7, PRNP, PROCA1, PRPF18, PRPF19, PRPF3, PRPF38A, PRPF39, PRPF4, PRPF40B, PRPS1, PRPS2, PRR13, PRR4, PRR5L, PRRC2A, PRRC2C, PRSS53, PSAP, PSEN2, PSMB2, PSMB6, PSMB7, PSMD10, PSMD4, PSME3, PSPC1, PTBP2, PTBP3, PTCD2, PTCD3, PTCH2, PTGR3, PTK2, PTK2B, PTMA, PTP4A1, PTP4A2, PTPN1, PTPN11, PTPN12, PTPN18, PTPRC, PTS, PTTG2, PUF60, PWWP3A, PXDNL, PYCARD, PYGM, PYGO2, PYM1, PYROXD2, PYURF, QARS1, QRICH2, R3HDM4, RAB11FIP3, RAB1B, RAB33B, RAB35, RAB5C, RAB6A, RAB7A, RAB8A, RAB8B, RABAC1, RABL2A, RABL2B, RAC1, RAC2, RACK1, RAD21, RAD23A, RAD23B, RAD51B, RAD52, RAD9A, RALB, RALBP1, RALGAPA1, RALGPS1, RALY, RAMAC, RAN, RANBP1, RANBP6, RAP2A, RAP2B, RAPGEF2, RASGRP3, RASSF1, RASSF2, RASSF3, RASSF5, RBBP9, RBM14, RBM15B, RBM19, RBM26, RBM3, RBM38, RBM39, RBM4, RBM42, RBM44, RBM5, RBM6, RBM8A, RBMX2, RCAN3, RCCD1, RCOR3, REC8, RECQL, RECQL5, REEP5, RELCH, RESF1, REST, RETREG2, RETREG3, REV1, RFX3, RGL2, RHBDF2, RHEB, RHOA, RHOB, RHOBTB1, RHOC, RHOT2, RILPL2, RIMKLB, RINT1, RIPOR1, RMC1, RMDN2, RMP64, RNASEH2C, RNF115, RNF135, RNF138, RNF141, RNF146, RNF149, RNF187, RNF2, RNF214, RNF216, RNF44, RNF6, RNF7, RNPC3, RNPEPL1, RO60, RPA1, RPA4, RPAIN, RPAP2, RPF1, RPIA, RPL10, RPL10A, RPL11, RPL12, RPL13, RPL13A, RPL14, RPL15, RPL18, RPL18A, RPL19, RPL21, RPL22, RPL22L1, RPL23, RPL23A, RPL24, RPL26, RPL27, RPL27A, RPL28, RPL29, RPL3, RPL30, RPL31, RPL32, RPL34, RPL35, RPL35A, RPL36, RPL37, RPL37A, RPL38, RPL39, RPL4, RPL41, RPL5, RPL6, RPL7, RPL7A, RPL8, RPL9, RPLP0, RPLP1, RPLP2, RPN1, RPN2, RPS10, RPS11, RPS12, RPS13, RPS14, RPS15, RPS15A, RPS16, RPS17, RPS18, RPS19, RPS2, RPS20, RPS21, RPS23, RPS24, RPS25, RPS27, RPS27A, RPS28, RPS29, RPS3, RPS3A, RPS4X, RPS5, RPS6, RPS7, RPS8, RPS9, RPSA, RPUSD2, RRAGA, RRAS2, RRS1, RSBN1, RSKR, RSL1D1, RSL24D1, RSRP1, RTF2, RTRAF, RUFY2, RUFY3, RUSF1, S100A10, S100A6, S100PBP, S1PR4, SALL2, SAMD4B, SANBR, SAP18, SAP30L, SARAF, SBF2, SBK1, SCAI, SCAPER, SCART1, SCLY, SCN3A, SCP2, SDAD1, SDCCAG8, SEC22C, SEC31B, SEC62, SECISBP2, SELENOF, SELENOK, SELENOM, SELENOT, SEMA4D, SEMA4F, SEPHS2, SEPTIN2, SEPTIN7, SEPTIN9, SERBP1, SERF2, SERINC1, SERP1, SERPINB6, SERPINB8, SERTAD1, SERTAD2, SET, SETD5, SF3A1, SF3A3, SF3B1, SF3B2, SF3B4, SF3B5, SF3B6, SFI1, SFMBT2, SFSWAP, SFT2D2, SFT2D3, SGCA, SGK2, SGPL1, SGSM2, SGSM3, SH2B1, SH3BGRL, SH3BGRL3, SH3BP2, SH3BP5, SH3D19, SH3GLB2, SH3KBP1, SH3PXD2A, SH3YL1, SHISAL2A, SHMT2, SHOC2, SHPRH, SIAE, SIGLEC6, SIK3, SIL1, SIN3A, SIN3B, SIPA1L1, SKAP1, SKI, SLAIN2, SLBP, SLC11A2, SLC12A4, SLC14A1, SLC15A2, SLC25A13, SLC25A14, SLC25A3, SLC25A38, SLC25A42, SLC25A45, SLC25A5, SLC25A6, SLC26A6, SLC2A11, SLC2A13, SLC35A4, SLC35E3, SLC35F5, SLC35H1, SLC37A3, SLC38A11, SLC38A5, SLC38A7, SLC39A13, SLC39A6, SLC3A2, SLC45A3, SLC4A8, SLC66A1, SLC6A16, SLC9A9, SLU7, SMARCA5, SMG1, SMG6, SMG8, SMIM14, SMIM7, SMS, SMU1, SMURF2, SMYD2, SNAP29, SNAPC2, SNAPC4, SNIP1, SNN, SNRNP40, SNRNP70, SNRPB2, SNRPC, SNRPD1, SNRPD2, SNRPE, SNRPF, SNRPG, SNU13, SNX14, SNX18, SNX19, SNX24, SNX29, SNX3, SOD1, SP1, SP100, SP110, SP140, SP140L, SP2, SPAG9, SPATS2, SPCS1, SPEF2, SPG11, SPG7, SPICE1, SPIDR, SPINT2, SPMIP4, SPOCK2, SPPL2B, SPTAN1, SRCAP, SREK1, SRF, SRM, SRP14, SRP72, SRRM1, SRRM2, SRSF11, SRSF8, SS18L1, SSB, SSBP1, SSNA1, SSR1, SSR2, SSR3, SSR4, SSRP1, ST13, STARD3, STARD7, STARD9, STAT2, STAT4, STEAP1B, STK17B, STK36, STK4, STMN3, STRADA, STRAP, STRBP, STRC, STX16, STX18, STX7, SUGP2, SUMO1, SUMO2, SUMO3, SUOX, SUPT16H, SUPT4H1, SWAP70, SYAP1, SYF2, SYK, SYMPK, SYNCRIP, SYPL1, SYTL1, SZRD1, SZT2, TAB2, TAF10, TAF1A, TAF1C, TAF4B, TAF7, TAF9, TAFAZZIN, TAGAP, TAGLN2, TAMM41, TANC2, TAOK3, TAPBP, TARBP1, TARDBP, TAS2R3, TASP1, TAX1BP3, TBC1D22A, TBC1D32, TBC1D3B, TBC1D3C, TBC1D3D, TBC1D3E, TBC1D3F, TBC1D3G, TBC1D3H, TBC1D3I, TBC1D3K, TBC1D3L, TBC1D9, TBCC, TBCD, TBCK, TCEA1, TCEAL3, TCEAL8, TCERG1, TCHP, TCIRG1, TCTN1, TEAD2, TEKTIP1, TENT4A, TENT5C, TEP1, TEPSIN, TES, TEX22, TFAM, TG, THADA, THAP11, THAP12, THAP9, THBS3, THOC1, TIAM2, TIGD3, TIMM10, TIMM44, TIMM9, TLE3, TLE5, TLN1, TLR4, TMA7, TMBIM4, TMBIM6, TMC6, TMED10, TMED2, TMED3, TMED9, TMEM106A, TMEM109, TMEM123, TMEM131, TMEM131L, TMEM134, TMEM138, TMEM14C, TMEM175, TMEM203, TMEM230, TMEM245, TMEM248, TMEM258, TMEM259, TMEM59, TMEM60, TMEM63A, TMEM70, TMEM8B, TMLHE, TMSB10, TMSB4X, TMT1A, TMX1, TMX4, TNFRSF10A, TNFRSF10B, TNFRSF13C, TNFSF4, TNK2, TNNT3, TOB2, TOM1L2, TOMM20, TOMM22, TOMM7, TOP6BL, TOR1A, TOX4, TP53I11, TP53I13, TPCN1, TPCN2, TPM3, TPM4, TPRG1L, TPT1, TRAF2, TRAF3, TRAF3IP3, TRAF5, TRAM1, TRAPPC12, TREML2, TRIB2, TRIM26, TRIM66, TRIR, TRMT10B, TRMT13, TRPC4AP, TRPM2, TRPM7, TSC1, TSC22D3, TSEN15, TSN, TSPAN32, TSPYL1, TSR2, TTC1, TTC13, TTC14, TTC17, TTC21A, TTC21B, TTC24, TTC31, TTC39B, TTC9, TTF2, TTI1, TTLL3, TUBA1B, TUBA1C, TUBA4A, TUBB, TUBB6, TUBGCP4, TUBGCP6, TUSC2, TUT4, TWF2, TWNK, TXLNA, TXNDC12, TXNIP, TXNL4A, TXNRD1, TXNRD2, TYK2, TYW2, TYW5, UAP1, UAP1L1, UBA2, UBA52, UBA7, UBALD2, UBAP1L, UBC, UBE2L3, UBE2V1, UBE3B, UBIAD1, UBL3, UBL5, UBLCP1, UBN2, UBP1, UBQLN1, UBR1, UBR2, UBR5, UBR7, UBXN1, UCP3, UFC1, UHMK1, UHRF2, UIMC1, ULK1, ULK4, UNK, UNKL, UPF2, UPF3B, UQCC1, UQCC4, UQCR10, UQCRB, UQCRFS1, UQCRH, UQCRQ, URB1, USP1, USP15, USP22, USP35, USP40, USP51, USP6, UTP14C, UTP3, UTP4, UVRAG, UXT, VAC14, VAMP1, VAMP2, VASP, VCF1, VCL, VDAC1, VDAC2, VEGFB, VEZF1, VHL, VMA21, VMA22, VPS13A, VPS13B, VPS13C, VPS26B, VPS52, VPS8, WAS, WASF2, WASHC4, WBP1L, WDFY1, WDFY4, WDR1, WDR19, WDR27, WDR37, WDR45, WDR59, WDR70, WDR75, WDR82, WDR90, WDSUB1, WTAP, WWC3, WWOX, XNDC1N, XPO5, XPO6, XRCC5, XRCC6, YBX1, YIPF5, YJEFN3, YJU2B, YLPM1, YME1L1, YTHDC2, YTHDF2, YWHAB, YWHAH, YWHAQ, YWHAZ, YY1, ZAP70, ZBED1, ZBED4, ZBTB18, ZBTB2, ZBTB21, ZBTB24, ZBTB25, ZBTB33, ZBTB37, ZBTB40, ZCCHC3, ZCRB1, ZDHHC12, ZDHHC16, ZDHHC17, ZDHHC21, ZDHHC6, ZFC3H1, ZFP36, ZFP36L1, ZFP36L2, ZFYVE16, ZFYVE26, ZIK1, ZMAT1, ZMAT2, ZMIZ2, ZMYM2, ZMYND8, ZNF146, ZNF154, ZNF207, ZNF22, ZNF224, ZNF235, ZNF236, ZNF248, ZNF276, ZNF280D, ZNF281, ZNF283, ZNF316, ZNF318, ZNF33B, ZNF341, ZNF354B, ZNF385A, ZNF395, ZNF397, ZNF439, ZNF444, ZNF471, ZNF493, ZNF518B, ZNF524, ZNF528, ZNF543, ZNF544, ZNF546, ZNF548, ZNF567, ZNF574, ZNF594, ZNF629, ZNF638, ZNF646, ZNF655, ZNF692, ZNF700, ZNF740, ZNF75D, ZNF76, ZNF766, ZNF768, ZNF782, ZNF783, ZNF785, ZNF789, ZNF804A, ZNF827, ZNF830, ZNF839, ZNF84, ZNF841, ZNF845, ZNF862, ZNF875, ZNF92, ZNG1B, ZNG1C, ZNG1E, ZNG1F, ZNRD2, ZRANB2, ZRANB3, ZSCAN30, ZSWIM6, ZXDC, ZYX, ZZEF1
Column: 41467_2025_58977_MOESM4_ESM.xlsx-Sheet1-Unnamed_1

Paper: PMC12006383 (part 2 of 2)
